Paper: PMC2890283
Gene lists read by software from the paper's tables and supplementary files (Rummagene). Names were converted to human gene symbols, whatever the organism studied; row order is not kept.

Column: v1.xml-Table_1-Gene
Genes (7): ALDOA CAMK2G CHN1 DCX KLF6 NGEF SLC2A3
